Paper: PMC2999994
Source: Rummagene, which extracts columns of genes from supplementary tables. Genes are given as human symbols even where the study used another organism, and not in the table's order.

Column: bmi-2010-129.nxml--Hallmarks_of_cancer
Caption: proteins. This mechanism is represented by two of the MammaPrint genes (BBC3 and EGLN1; **Table 1**)  Biological function of MammaPrint genes and cancer hallmarks. MammaPrint genes are involved in all tumor progression and metastasis-related biological processes, and cover the six well-defined hallmarks of cancerBBC3EGLN1TGFB3ESM1FLT1Ras association (RalGDS/AF-6) domain family 7guanine nucleotide binding protein, alpha z polypeptideCCNE2COL4A2diaphanous homolog 3ALDH4A1fms-related tyrosine kinase 1LOC100288906LGP2
Genes (52): ADGRG6 AP2B1 CCN4 CDC42BPA CDCA7 CENPA CMC2 COL4A2 DCK DTL EBF4 ECI2 ECT2 EGLN1 EXT1 FGF18 GMPS GPR180 GSTM3 IGFBP5 KDM7A LIN9 LPCAT1 MCM6 MELK MMP9 MSANTD3 MTDH NDC80 NMU NUSAP1 ORC6 OXCT1 PALM2AKAP2 PITRM1 PLAAT1 PRC1 QSOX2 RAB6B RECQL5 RFC4 RTN4RL1 RUNDC1 SCUBE2 SERF1A SLC2A3 STK32B TGFB3 TMEM74B TSPYL5 UCHL5 ZNF385B

Column: bmi-2010-129.nxml--Gene_name
Genes (7): ALDH4A1 CCNE2 COL4A2 DHX58 ESM1 FLT1 TGFB3
